Paper: PMC7493656
Gene lists read by software from the paper's tables and supplementary files (Rummagene). Names were converted to human gene symbols, whatever the organism studied; row order is not kept.

Column: fendo-11-00580.nxml--Gene_name
Caption: (Thermo Fisher Scientific, USA). The primers (Wuhan Qinke Innovation Biotechnology, China) are described in **Table 1**  The sequences of primers used for PCR in this studyGAPDHSIK1CRTC2PEPCKG6paseG6PCPepckAccFASSik1
Genes (6): SIK1, PCK2, GAPDH, G6PC1, CRTC2, FAS
